Paper: PMC8841343
Gene lists read by software from the paper's tables and supplementary files (Rummagene). Names were converted to human gene symbols, whatever the organism studied; row order is not kept.

Column: Table2.XLSX-ILoReg-Unnamed_7
Caption: Click here for additional data file
Genes (34): MX1, CENPF, CD4, NUSAP1, STAB1, CKS2, UBE2C, PTTG1, CDK1, HLA-DRB1, CD74, TPX2, TYMS, HMGB2, H4C3, CCNB1, CCL4, TTYH3, GRN, PLIN2, PSAP, APLP2, ASPM, PCLAF, HLA-DRA, CCL3, HMMR, IGFBP4, TOP2A, MKI67, CTSZ, ISG15, F13A1, IFIT1

Column: Table1.XLSX-Seurat-Supplementary_Table_2_DEGs_of_each_cluster_analysed_by_Seurat_method
Caption: Click here for additional data file
Genes (49): H4C3, HSPB1, KRT8, TAGLN, SELENOM, COL1A1, IFIT2, ACTA2, COL1A2, MT2A, STMN1, KRT18, NUSAP1, MX1, STMN2, TPM2, ISG15, NNMT, MKI67, IFIT3, CALD1, UCHL1, CDK1, PLIN2, PHLDA2, IFIT1, CENPF, REXO2, CLC, MAP1B, TOP2A, IGFBP2, IGFBP7, H2AZ1, ACTG2, MT1E, TPM1, FN1, MYL9, TYMS, SERPINE1, CHCHD6, PFN2, EIF5A, MLLT11, S100A16, RRM2, CAVIN1, HMGB2

Column: Table1.XLSX-Seurat-Unnamed_7
Caption: Click here for additional data file
Genes (74): MT2A, IFIT1, MLLT11, RHOC, TPM4, PFN2, IFIT3, PPDPF, IFITM3, SEC61G, CLC, S100A16, IGFBP7, CDK1, H2AZ1, ANXA2, TPM2, GAPDH, NUSAP1, SELENOM, COL1A1, TPM1, TIMP1, HMGB2, RRM2, MAP1B, TOP2A, ACTA2, C12orf75, VIM, S100A10, EIF5A, FN1, PRDX6, ISG15, MYL9, PHLDA2, STMN2, H4C3, APOE, MX1, MT1E, LDHA, GPNMB, STMN1, PLIN2, CAVIN1, LGALS1, CHCHD6, SERPINE1, ARF4, NUPR1, HSPB1, DSTN, TAGLN, REXO2, TXN, CENPF, KRT8, IGFBP2, UCHL1, IFIT2, ACTG2, COL1A2, TYMS, MKI67, NNMT, GSTP1, CALD1, ACTG1, LGALS3, KRT18, TPI1, APOC1
